Paper: PMC11706325
Gene lists read by software from the paper's tables and supplementary files (Rummagene). Names were converted to human gene symbols, whatever the organism studied; row order is not kept.

Column: nihms-1977177.nxml-TABLE_2-Gene
Genes (6): SMAD3, ATM, CFTR, LAMB3, ITGB3, AAGAB

Column: nihms-1977177.nxml-TABLE_3-Gene
Genes (67): GRIN1, MYBPC3, TTN, KCND2, CLCN4, DCHS1, MYH6, GJA1, AKAP9, SCN3B, NOTCH1, CHD2, SCN11A, HCN4, LAMA4, TNNC1, POLG, GRIN2A, KCNA2, CTNNA3, DSG2, JPH2, MYLK, SCN1A, CACNA1C, TMEM43, TRDN, BAG3, SLMAP, SLC2A1, ANK2, TSC1, CACNB4, CHRNA1, FLNC, AKAP10, DSP, DPP6, SCN1B, DNM1L, SCN9A, SCN2A, DYRK1A, FLNA, MYH11, GRIN2B, SCN4A, SCN8A, RANBP2, TGFB3, MYPN, LDB3, CACNA1H, IL6, SCN5A, KCNH2, RYR2, TRPM4, CALM2, SCN10A, CACNB2, TBX5, EFHC1, ACTN2, KCNMA1, KCNQ3, ABCC9

Column: nihms-1977177.nxml-TABLE_4-Gene
Genes (5): ALB, SPG7, HBA2, PIEZO2, DYNC1H1

Column: NIHMS1977177-supplement-Tab_S2.xlsx-Table_S2-Gene_refGene; NIHMS1977177-supplement-Tab_S2.xlsx-Table_S2-Gene_refGene_1
Genes (18): PLIN4, CD93, NACA, F2R, TAL1, NES, EVL, MYO10, RIPK2, SKA3, ZNF462, PAPSS2, TEX13D, ADGRE2, REV3L, HSF1, PABPC1, MUC4

Column: NIHMS1977177-supplement-Tab_S6.xlsx-Table_S6-Gene
Genes (84): SLC2A1, MYPN, LDB3, TSC1, HCN4, KCNH2, IL6, ANK2, DSG2, CHRNA1, JPH2, PRDM16, BAG3, SCN1A, CTNNA3, DNM1L, LAMB3, BRCA1, MYH6, CACNB4, DYRK1A, RYR2, SCN2A, GRIN1, KCNMA1, AKAP10, SMAD3, KCNQ3, ACTN2, TRPM4, ABCC9, SPG7, IL1RN, SCN1B, DSP, SCN3B, DYNC1H1, GJA1, FLNA, SCN5A, KCND2, AKAP9, ATM, PHOX2B, TNNC1, GRIN2A, SCN4A, RANBP2, CACNA1H, CLCN4, DCHS1, ITGB3, GRIN2B, MYLK, COL7A1, SLMAP, SCN9A, KCNT1, CACNB2, PIEZO2, HBA2, CACNA1C, DPP6, SCN11A, FLNC, CALM2, ALB, NOTCH1, MYBPC3, LAMA4, AAGAB, TBX5, TGFB3, TRDN, TMEM43, SCN8A, POLG, SCN10A, CHD2, EFHC1, KCNA2, TTN, CFTR, MYH11
